Source: Rummagene, which extracts columns of genes from supplementary tables. Genes are given as human symbols even where the study used another organism, and not in the table's order.

Genes (10): ATP2B1, CALB1, CASR, CLDN1, GAPDH, HMBS, JAM2, MUC2, OCLN, SLC8A1
Column: main.nxml--Gene
Caption: Livak and Schmittgen (2001). Primers for housekeeping genes and target genes are listed in **Table 2**  List of primers for qPCRHousekeeping geneGAPDHHMBSCa2+ and Pi transportersPMCA1NCX1CASRCALB128PiT1NaPiⅡbTight junction proteinsCLDN1OCLNJAM2MucinMUC2

Paper: PMC9489506
